Source: Rummagene, which extracts columns of genes from supplementary tables. Genes are given as human symbols even where the study used another organism, and not in the table's order.

Genes (50): ABCF2, ANAPC1, ARHGAP1, AXIN1, CCDC170, CPED1, CPN1, CTNNB1, CYLD, DCDC1, DHH, DNM3, ESR1, FOXL1, FUBP3, GALNT3, GPATCH1, HOXC6, HROB, IDUA, INSIG2, JAG1, KCNMA1, LEKR1, LIN7C, LRP5, MAPT, MARK3, MEF2C, MEPE, MIMS1, MPP7, NTAN1, PKDCC, RPS6KA5, RSPO3, SLC25A13, SMG6, SOST, SOX6, SOX9, SP7, SPTBN1, STARD3NL, TMEM263, USF3, WLS, WNT16, WNT4, ZBTB40
Column: supp_ddv143_ddv143supp.docx-2-Nearest_Gene
Caption: Supplementary Data

Paper: PMC4476449
